Paper: PMC7477431
Source: Rummagene, which extracts columns of genes from supplementary tables. Genes are given as human symbols even where the study used another organism, and not in the table's order.

Column: jcav11p5768.nxml--Gene_stable_ID; jcav11p5768.nxml--Gene_name; jcav11p5768.nxml--Genes
Caption: Table **2**  Univariate regression analysis of the seven genes significantly related to HCC OSHR (95% CI)TKTTTC39BPLNCBFA2T2HSPB3PAQR4C21orf58
Genes (7): TTC39B, TKT, C21orf58, HSPB3, PAQR4, CBFA2T2, PLN
